Gene lists read by software from the paper's tables and supplementary files (Rummagene). Names were converted to human gene symbols, whatever the organism studied; row order is not kept.

Genes (835): A4GALT, AARS1, ABCB4, ABCC1, ABCC6, ABCC9, ABI3BP, ACHE, ACSL3, ACTB, ACTG1, ACTMAP, ACTN4, ACY3, ADAM15, ADAM20, ADAMTSL1, ADAMTSL5, ADCY5, ADD3, ADGRE2, ADGRG1, ADGRL3, ADH6, ADHFE1, ADRM1, AEN, AIF1, AKAP12, AKR7L, ALAS1, ALDH3B1, ALDH5A1, ALDH6A1, ALDH7A1, AMOTL2, AMT, AMY2B, ANKAR, AP3M2, AP3S1, AP5B1, APMAP, APOL2, ARAP2, ARHGAP4, ARHGAP42, ARHGAP6, ARHGEF28, ARHGEF6, ARL8A, ARMCX4, ARPC1B, ARVCF, ASAP1, ASB7, ASPH, ATF5, ATG4A, ATP11A, ATP1A2, ATP2C2, ATP8B1, B2M, B3GALT5, B3GNT5, B4GALT1, BACH1, BCAP29, BCAR3, BCL11A, BCL3, BEST1, BGN, BICDL1, BLCAP, BLVRA, BMP4, BRCA1, BRIP1, BST2, BTBD19, BTBD3, BTG3, C1QA, C1QTNF3, C1orf162, C2, C3orf70, C4A, C5orf15, CACNA2D1, CACNA2D2, CAD, CADPS, CALD1, CALHM6, CALM3, CALR, CAMK1D, CAMKK1, CAPN13, CARD16, CAT, CATSPER2, CCDC122, CCDC14, CCDC30, CCL28, CCNG1, CCR4, CD1D, CD200, CD300A, CD4, CD84, CDC25B, CDCA7, CDCA7L, CDHR1, CDKN1A, CDYL2, CELF2, CELSR1, CEP170, CEP70, CFAP410, CFAP44, CFAP70, CGNL1, CHDH, CHMP5, CHRD, CLIC5, CLMP, CLPB, CMTM4, CMTM7, CNN2, COL15A1, COL1A1, COL4A2, COL4A6, COL5A3, COL7A1, COLEC12, COXFA4L2, CPE, CPEB4, CPNE7, CPTP, CPVL, CRACD, CRELD2, CRYGS, CSF3R, CSGALNACT1, CSGALNACT2, CSRNP1, CTDSP2, CTDSPL, CTLA4, CXCL16, CYBB, CYBC1, CYCS, CYP1B1, CYTH3, DCHS1, DCLK2, DCN, DDX39A, DDX3Y, DDX60L, DENND1C, DEPDC7, DEPTOR, DESI1, DIAPH1, DMPK, DNAH6, DNAJB9, DOCK4, DOCK5, DPH2, DPY19L2, DQX1, DTYMK, DUSP4, DUSP5, DYNC2I2, DZIP1, ECI2, ECT2L, EDAR, EDEM1, EFR3A, EGR3, EHD1, EHHADH, EIF1AY, EIF4G1, ELF4, ELMO1, EMID1, ENDOD1, ENTPD1, EPB41L3, EPHA4, EPSTI1, ERAP1, ERBIN, ERRFI1, ESRP1, ETV6, FAM107B, FAM167B, FAM171B, FAM222B, FAM234B, FAM3D, FARP1, FAT1, FBXL7, FBXO25, FBXO34, FBXO46, FCHSD2, FGD4, FGD6, FGF2, FGFR2, FHIT, FHL3, FITM2, FNBP1L, FOXP2, FOXP3, FRAS1, FRMD6, FRYL, FRZB, FSCN2, FSTL3, FTSJ1, FURIN, FZD3, GALM, GALNT8, GARNL3, GAS6, GBA3, GBP2, GBP4, GCG, GCHFR, GDAP1L1, GFUS, GGCT, GK, GKAP1, GLI2, GLIS2, GLP2R, GLRX, GMPPA, GNA12, GNAI1, GNPTAB, GNRH1, GOLGA8A, GOLM1, GPR137, GPR173, GPR4, GPRC5B, GPRIN3, GPSM1, GPX2, GRINA, GRK3, GRWD1, GSAP, GTPBP1, GVQW3, HCN3, HDAC7, HEG1, HELZ2, HEMK2, HEPACAM2, HERC6, HHIP, HIF3A, HIP1, HK1, HLA-DPA1, HLA-DPB1, HLA-DQA1, HM13, HNMT, HOXD3, HOXD4, HSP90B1, HSPA1B, HUNK, HYOU1, ID2, IFIH1, IFITM1, IFITM2, IFITM3, IFNGR1, IGF2, IGF2BP2, IGFBP2, IHO1, IL15, IL15RA, IL32, IL7, IMPDH1, INTS6L, INTU, IPMK, IQSEC2, IRAG1, IRAK2, IRF2BP2, ISG20, ISOC2, ITGA2, ITGA6, ITGA9, JADE2, JAZF1, KATNAL1, KCNH8, KCNIP4, KCNK6, KCNMA1, KCTD12, KDM1B, KDM6B, KIAA1586, KIAA1755, KIF12, KIF21B, KIF26A, KLC4, KLF2, KLHL23, KLHL3, KLHL32, KLHL5, KRAS, KREMEN1, KSR1, KSR2, LAIR1, LAMA2, LAMA4, LAMA5, LAMC2, LARGE1, LDHA, LDLRAD3, LGALS1, LGALS2, LGR5, LHX6, LILRB2, LIPG, LMTK1, LNPK, LPAR5, LPAR6, LPGAT1, LPIN2, LPIN3, LRATD1, LRCH2, LRIG3, LRPPRC, LRRC27, LRRC8C, LSM11, LST1, LTBP4, LYSMD4, MAFF, MAGED1, MAMDC2, MANSC1, MAP4K4, MAPKAPK2, MASP2, MBD6, MBOAT1, MCL1, MECOM, MED25, MEGF11, MEGF8, MEIS1, MEST, MFGE8, MFSD12, MICAL3, MINK1, MMAB, MMP19, MOGAT2, MOV10, MS4A6A, MSTO1, MT1F, MTBP, MTCL2, MTHFD1L, MTURN, MUC13, MXD1, MYB, MYBBP1A, MYDGF, MYEF2, MYH10, MYLK, MYO5A, MYO5C, MYPOP, MYRIP, NAA10, NAGPA, NAV1, NBR1, NCDN, NCKAP1L, NDC1, NDUFA5, NEBL, NECTIN1, NECTIN2, NEO1, NES, NEXN, NGEF, NHSL1, NKX2-3, NLGN2, NNMT, NOC2L, NOC3L, NOC4L, NOL6, NOLC1, NOP58, NOS2, NOS3, NOTCH3, NPC1, NPNT, NPR2, NR1H4, NRP2, NRSN2, NT5DC2, NT5DC3, NT5E, NTN4, NUAK1, NUB1, NUCB2, NUDT13, NUP188, NXPE1, NXPE3, OAS1, OGN, P2RY6, P3H1, PABIR3, PAM, PAMR1, PANK3, PARM1, PARP14, PARVB, PAWR, PC, PCBP3, PCCA, PCDH19, PCDHGB6, PCSK1, PCYOX1L, PDE4A, PDGFRB, PDIA6, PDK3, PDSS1, PDZD2, PELP1, PFAS, PGAP1, PID1, PIGN, PIM1, PITX1, PKD1, PKDCC, PLA2R1, PLAGL2, PLCH1, PLCL2, PLEC, PLEKHG2, PLEKHN1, PLIN3, PLXDC2, PLXNB3, PM20D2, PMFBP1, PML, POF1B, POLR1A, PPDPF, PPL, PPP1R12B, PPP1R15A, PPP1R1B, PPP1R9A, PPP6R1, PPRC1, PRDM1, PRDM15, PRDX4, PRDX6, PREB, PRICKLE2, PRMT1, PRMT2IP, PRMT6, PROX1, PRPS2, PRR13, PRSS8, PSAP, PSME1, PTAR1, PTGR3, PTPRE, PTPRJ, PUSL1, PXN, PYCR1, PYGO1, QPCTL, QPRT, QRICH2, QSOX2, R3HDM4, RAB11FIP5, RAB29, RAB40B, RAB5B, RAD23A, RAI14, RALB, RALGPS1, RANGAP1, RAPH1, RARA, RARG, RASSF2, RBMS2, RBPMS, RELT, RETREG1, RFFL, RFLNB, RFTN2, RGL3, RGMB, RHBDF2, RHOJ, RHOQ, RIN3, RIPOR3, RMC1, RNF145, RNF149, RNF152, RNF213, ROBO3, ROBO4, RPL36A, RPN2, RRP12, RTKN2, S100A11, S1PR1, SACK1B, SACS, SALL1, SAMD4A, SAMD5, SAMD8, SAMD9, SAMD9L, SBNO2, SCAMP2, SCAMP4, SCARF2, SCD5, SCN7A, SCO2, SCTR, SDC2, SEC14L1, SEC23A, SEC61A1, SEC61G, SELPLG, SEMA4G, SEPSECS, SERPINB1, SERPINB9, SERPINH1, SESN2, SFRP5, SGK1, SGMS2, SHANK1, SHANK2, SIL1, SLA, SLC12A2, SLC12A4, SLC13A2, SLC15A2, SLC19A1, SLC1A4, SLC25A22, SLC25A23, SLC28A2, SLC29A4, SLC2A4RG, SLC35A3, SLC35D4, SLC38A5, SLC38A6, SLC39A8, SLC46A3, SLC4A8, SLC5A6, SLC6A1, SLC6A6, SLC7A2, SLC7A5, SLC9A1, SLC9A5, SLCO2A1, SLFNL1, SMAP2, SMC1B, SMO, SMTN, SNRK, SNX21, SNX30, SOD3, SORBS1, SORBS2, SOX12, SOX9, SP100, SPACA6, SPATA7, SPEF2, SPHK1, SPIB, SPNS2, SPON2, SRPRB, SRPX2, SSC5D, SSX2IP, ST6GALNAC6, ST8SIA4, STARD9, STAT2, STK10, STK17A, STON1, STOX2, SUSD6, SWAP70, SYCP3, SYNPO, SYT2, SYVN1, TAGLN2, TAPBP, TAS2R5, TBCC, TCF21, TCF4, TCIM, TCOF1, TCTN2, TDRD7, TENM1, TENT5A, TFEC, THOP1, THSD4, TKT, TLE3, TLN2, TMC6, TMCC2, TMCO1, TMEM144, TMEM184B, TMEM214, TMEM254, TMEM273, TMEM63B, TMEM98, TMPRSS4, TNFRSF11A, TNFRSF1A, TNFRSF1B, TNFSF10, TNIP1, TNS1, TNS2, TOM1L2, TONSL, TOR1AIP2, TOX3, TPD52, TRABD, TRABD2A, TRAFD1, TRERF1, TRIM2, TRIM25, TRIM66, TRMT61A, TRMT9B, TRPS1, TSC22D3, TSC22D4, TSEN2, TSGA10, TSPAN11, TSPAN33, TSPAN6, TSPAN9, TSPO, TSPOAP1, TSR1, TTC27, TTC7A, TTN, TUBA1C, TUSC3, TXNDC11, TYROBP, UBE2J1, UBE2L6, UGCG, UGDH, UMAD1, UNC5C, UPP1, URB1, UTP20, VARS2, VASN, VILL, VPS37B, VSTM4, WASHC2C, WDR24, WDR4, WFS1, WHRN, WNK4, WNT5A, WWTR1, XAF1, XDH, XRN1, XYLT2, YARS1, ZBTB16, ZC3H12A, ZC3H12B, ZC3HAV1L, ZER1, ZFHX3, ZFY, ZGRF1, ZHX2, ZMAT1, ZNF181, ZNF254, ZNF326, ZNF334, ZNF467, ZNF487, ZNF502, ZNF525, ZNF536, ZNF540, ZNF594, ZNF606, ZNF660, ZNF662, ZNF703, ZNF704, ZNF793, ZNF844, ZNF846, ZNF850, ZNRF3, ZSCAN18, ZSCAN23, ZSCAN9, ZWINT, ZYX
Column: mmc1.xlsx-Supplementary_Table_23-Unnamed_22
Caption: Supplementary Tables 1-16, 18-20, and 22-24

Genes (318): ABCA5, ABCC1, ACE2, ACKR4, ACP5, ACSF2, ACSL4, ADAM19, ADAM9, ADH1C, AIF1, AKAP1, AKR1B1, ALDOB, ANK3, ANXA5, APOL1, APOL2, ARFGAP3, ARHGAP25, ARHGAP42, ARHGAP44, ARHGAP9, ATP2C2, B3GNT7, BACE2, BATF, BATF2, BCL2A1, BMAL2, BTK, C1QA, C1QB, C1R, C2, CAMK1D, CAPN13, CASD1, CASP5, CCDC69, CD163, CD180, CD274, CD300A, CD38, CD40, CD44, CD53, CD79A, CD82, CD93, CDC14A, CDC25B, CDH3, CDHR1, CDK14, CEACAM6, CERS6, CFB, CFI, CFTR, CHN2, CHST11, CHST15, CHST5, CMKLR1, CMTM4, CNN1, COL4A1, COL6A3, CR1, CSF1R, CSF2RB, CSF3R, CTSB, CTSL, CXCL1, CXCL3, CXCL6, CYBB, CYP27A1, CYTH4, CYTIP, DAPP1, DERL3, DOCK2, DOK3, DRAM1, DSE, DUOX2, DUOXA2, DYSF, EAF2, ELL2, ENDOD1, ENG, ENTPD5, EPB41L4B, EPHX2, EXPH5, F3, FAM162A, FCGR2A, FCRL5, FGR, FKBP11, FLI1, FMNL1, FMO5, FOXP2, FUT8, FZD5, GALNT12, GBP1, GBP2, GBP4, GBP5, GFUS, GIPC2, GLIPR1, GLRX, GPR137B, GPR160, HAPLN3, HCLS1, HGF, HIF1A, HIVEP2, HK2, HLA-DMA, HLA-DMB, HLA-DOB, HLA-DPA1, HLA-DPB1, HLA-DRA, HPSE, ICAM1, IDO1, IFIT3, IFITM3, IFNAR2, IKBIP, IL10RA, IL2RA, IRAK3, IRF1, IRF4, ITGB2, JAK3, KCNA3, KDR, KLHL5, KLHL6, KLHL8, KYNU, LAX1, LCN2, LCP1, LCP2, LILRB1, LILRB2, LILRB4, LPCAT1, LPGAT1, LPIN1, LRP8, LTF, LYN, LYZ, MAOA, MAP3K8, MMP1, MMP7, MX2, MYH11, MYO1F, MZB1, NAMPT, NCF1, NCF2, NCKAP1L, NEDD4L, NFKBIA, NNMT, NOS2, NRG1, NUGGC, NXPE3, OAF, OAS2, OGN, ORAI2, OSMR, PADI2, PARP14, PARP9, PCK1, PDPN, PDZK1IP1, PFKFB3, PGAP1, PHLDA1, PHLPP2, PI3, PIM2, PITPNC1, PLAU, PLCE1, PLCG2, PLEK, PLOD1, PLXNA2, POU2AF1, PPARGC1A, PPM1L, PPP1R1B, PPP2R3A, PRDX6, PRLR, PSMB9, PTP4A1, PTPN7, RAB31, RAC2, RAPGEFL1, RASSF2, REG1A, REG3A, RFX5, RGMB, RHOH, RHOU, RIPOR2, RMDN2, RNF152, RNF213, S100A11, S100A8, S100A9, SACK1A, SAMD9L, SAMSN1, SATB2, SBNO2, SEC14L1, SELE, SELENBP1, SELL, SELP, SELPLG, SEMA4D, SEMA7A, SERINC5, SERPINB9, SERPINE1, SFMBT2, SLAMF8, SLC15A3, SLC1A4, SLC25A37, SLC26A2, SLC37A1, SLC39A5, SLC41A1, SLC43A3, SLC5A1, SLC6A19, SLC7A7, SLC9A2, SLFN11, SMOX, SNX30, SOCS1, SOCS3, SOD2, SORBS1, SP140, SPI1, SRGN, ST3GAL1, ST8SIA4, STAT4, STS, SULT1A2, SYTL2, TAGAP, TAP1, TCEA3, TESC, TGFBI, THEMIS2, TIMP1, TLCD4, TLN2, TM4SF20, TMC5, TMEM141, TMEM98, TNFRSF1B, TPK1, TRIB2, TRPM6, TSPAN5, TTYH3, TYMP, TYROBP, UNC13D, VIL1, VIPR1, VSIG10, VWF, WARS1, WDFY4, WNK4, ZC3H12A, ZDHHC23, ZNF704, ZNF91
Column: mmc1.xlsx-Supplementary_Table_23-Unnamed_27
Caption: Supplementary Tables 1-16, 18-20, and 22-24

Genes (523): ABCA12, ABCA13, ABCA5, ABCB1, ABCC1, ABCG2, ACE2, ACKR4, ACOX2, ACP5, ACSF2, ACSL4, ADA, ADA2, ADAM8, ADAM9, ADAMTSL1, ADCY5, ADD3, ADH1C, AGPAT4, AIF1, AKAP1, AKAP19, AKR1B1, ALDH1L2, ALOX5, ALOX5AP, ALPL, AMT, ANGPTL4, ANK3, ANXA1, ANXA5, APOL1, APOL3, ARHGAP25, ARHGAP42, ARHGDIB, ARHGEF9, ASB13, ASS1, ATP11A, ATP2B1, ATP2C2, B3GALT5, BACE2, BAG1, BASP1, BATF, BCAT2, BCL2A1, BCL6, BIN2, BIRC3, BLVRA, BMAL2, BNIP3, BTK, C1QA, C1QC, C1R, C2, CA12, CACNA2D2, CAMK1D, CAPN13, CASP1, CASP4, CASP5, CCDC69, CCL24, CCN4, CCR6, CD163, CD180, CD27, CD274, CD300A, CD38, CD40, CD44, CD53, CD74, CD79A, CD80, CD82, CD93, CDC14A, CDC25B, CDH3, CDHR1, CDK14, CDKN2B, CEP128, CERS6, CFB, CFI, CFTR, CHI3L1, CHI3L2, CHKA, CHPT1, CHST11, CHST15, CHST5, CLCA1, CLDN18, CLDN2, CLEC7A, CMKLR1, CMTM4, CNNM2, COL6A3, CPNE2, CPXM1, CR1, CSF1R, CSF2RB, CSF3R, CTDSPL, CTSB, CTSH, CTSL, CXCL1, CXCL13, CXCL2, CXCL5, CXCL6, CXCL9, CYBB, CYP2J2, CYRIA, CYTH4, CYTIP, DAPP1, DDC, DENND3, DENND5B, DEPDC7, DERL3, DMBT1, DOCK4, DOCK8, DOK3, DRAM1, DSE, DSG3, DUOX1, DUOX2, DUOXA2, DUSP10, EAF2, EHD3, ELMO1, ELOVL5, ENDOD1, ENTPD5, EPB41L4B, EPHX2, EVI2A, EVI2B, EXPH5, F3, FAAH, FADS1, FAM162A, FCGR2A, FCGR2C, FCGRT, FCRL5, FFAR2, FGR, FKBP11, FLI1, FLT1, FMNL1, FMO5, FNDC3B, FPR3, FRZB, FUT2, FUT8, FZD5, GABRE, GABRP, GALNT12, GALNT2, GAS2L3, GBP1, GBP2, GBP4, GBP5, GIPC2, GJA1, GLCCI1, GLIPR1, GLIPR2, GM2A, GMFG, GNPTAB, GPNMB, GPR160, GPR183, GPR65, GRAMD2A, GRK5, GUCA2A, HAPLN3, HCK, HCLS1, HEPACAM2, HGD, HGF, HIF1A, HLA-DMA, HLA-DMB, HLA-DOA, HLA-DOB, HLA-DPA1, HLA-DPB1, HPSE, HSD17B11, ICAM1, IDO1, IFIT3, IFITM1, IFITM2, IFITM3, IFNAR2, IGSF9, IL10RA, IL1R1, IL1RAP, IL21R, IL2RA, IMPA2, IRAK3, IRF1, IRF4, ISX, ITGAM, ITGAV, ITGAX, ITGB2, JAK2, KCNA3, KCND3, KLHL5, KLHL6, KLHL8, LAIR1, LAPTM5, LAT2, LCN2, LILRB1, LILRB2, LILRB4, LPCAT1, LPGAT1, LPIN1, LRP10, LRP8, LRRCC1, LTF, LYN, LYZ, MAMDC2, MAML3, MAOA, MAP3K8, MAP4K4, MATN2, MCFD2, ME1, MFNG, MLKL, MMP1, MMP14, MMP25, MMP3, MMP7, MMP9, MPC2, MUC1, MX2, MYH11, MYLK, MYO1D, MYO1F, MYRFL, NAMPT, NCF1, NCF2, NCF4, NCKAP1L, NDRG2, NDUFA5, NEDD4L, NEO1, NFKBIA, NFKBIZ, NIPAL1, NLRP3, NNMT, NOS2, NQO2, NRARP, NT5DC2, NUGGC, NXPE1, NXPE3, OAF, OAS2, OGN, OLFML2B, ORAI2, OSBPL3, OSMR, OTUB2, P2RX5, P2RY1, P2RY13, PACS1, PADI2, PAG1, PANX1, PAQR5, PARP14, PARP9, PCK1, PCK2, PDCD4, PDE3A, PDK1, PDK2, PDPN, PDZK1IP1, PFKFB3, PGAP1, PGAP3, PHLDA1, PI3, PIK3R5, PIM2, PITPNC1, PKM, PLAU, PLCE1, PLCG2, PLEK, PLEKHG2, PLEKHS1, PLOD1, PLXNA2, POU2AF1, PPM1L, PPP1R1B, PPP1R9A, PPP2R3A, PRDX6, PRLR, PRR15, PSMB9, PTAFR, PTPN7, RAB31, RAC2, RAP1GAP, RAPGEFL1, RASGRP3, RASSF2, REG1A, REG1B, RETNLB, RFX5, RGCC, RGMB, RHOQ, RHOU, RNASE1, RNF125, RNF138, RNF152, RNF213, RNF24, RUNX2, S100A11, S100A8, S100A9, SAMD9L, SAMSN1, SATB2, SBNO2, SEC14L1, SELE, SELENBP1, SELL, SELP, SELPLG, SEMA4D, SEMA7A, SERINC5, SERPINA1, SERPINA3, SERPINB9, SERPINE1, SESTD1, SFMBT2, SH3BP5, SIPA1L2, SLA, SLAMF1, SLAMF7, SLAMF8, SLC13A2, SLC15A3, SLC17A4, SLC1A4, SLC22A5, SLC25A37, SLC26A2, SLC36A1, SLC37A1, SLC43A3, SLC4A4, SLC5A1, SLC6A20, SLC7A5, SLC7A7, SLC9A2, SLC9A7, SMAP2, SMOX, SNX30, SOCS1, SOD1, SOD2, SORBS1, SORD, SP110, SP140, SPI1, SRD5A3, SRGN, ST3GAL1, ST8SIA4, STARD10, STAT1, STAT2, STAT4, STEAP4, STOM, STRIP2, STS, SULT1A2, SWAP70, SYTL2, TAGAP, TAP1, TAP2, TCEA3, TDO2, TESC, TFEC, TGFB1, TGFBI, TGM2, THEMIS2, THY1, TIFA, TIMP1, TLCD4, TLE2, TLN2, TLR4, TLR6, TM4SF20, TMC5, TMCO1, TMEM106A, TMEM163, TMEM220, TMEM71, TMEM92, TMEM98, TMT1A, TNFAIP2, TNFAIP3, TNFRSF1B, TNFRSF9, TNIP3, TPK1, TRABD2A, TRIB2, TRPM6, TSPAN6, TTC9, TTYH3, TYMP, UBL3, UGT2A3, UNC13D, UNC5CL, VIPR1, VNN1, VNN2, VSIG10, VWF, WARS1, WNK2, WNK4, WNT5A, XDH, ZBP1, ZC3H12A, ZDHHC23, ZG16, ZNF124, ZNF608, ZNF675, ZNF844, ZNF91
Column: mmc1.xlsx-Supplementary_Table_23-Unnamed_28
Caption: Supplementary Tables 1-16, 18-20, and 22-24

Genes (304): AADAC, ABCC2, ACBD6, ACE2, ACSL4, ADAM19, ADAM9, ADH1C, ALDOA, ALDOB, ALDOC, ANO6, ANXA4, AOC1, AP5B1, APOA1, APOA4, APOB, APOC3, ARFGEF3, ARHGAP11A, ARHGAP30, ARHGAP44, ARHGEF3, ARHGEF38, B2M, B3GNT3, B4GALT1, BAIAP2L1, BCAS1, BDH1, BNIP3L, BPHL, BRCA1, C2CD4A, CAMSAP3, CASP10, CASZ1, CBFA2T2, CBX7, CC2D1A, CCDC14, CCDC28A, CCNB1, CCNF, CD163, CD55, CD82, CDCP1, CDH1, CDK2AP2, CEACAM1, CEACAM5, CEACAM6, CEP70, CHST5, CIMAP1B, CKAP4, CLDN4, CLMN, CMTM4, CPS1, CRAT, CRB3, CSF2RB, CTSL, CUBN, CYC1, CYP3A4, DHCR7, DOCK2, DPEP1, DUSP6, EGLN3, EIF5A, ELL2, ENO1, EPHA2, EPSTI1, ERN2, ERO1A, ERRFI1, ESRP2, ESRRA, EXPH5, F2R, F3, FAM234A, FASN, FBP1, FBXO25, FCGR2A, FHL2, FMN1, FRY, G6PC1, GABRE, GALK1, GALNT3, GBA3, GBP1, GBP2, GBP4, GCNT2, GFPT1, GIMAP2, GLRX, GNA11, GPRC5A, GSE1, GSKIP, HDAC7, HELLS, HERC5, HK2, HLA-B, HM13, HPCAL1, HSD17B11, HYOU1, IFI27, IFI35, IFI44L, IFI6, IFIT1, IFIT2, IFIT3, IFITM1, IFITM3, INAVA, INSIG1, IQGAP3, IRAK2, IRF1, IRF7, ISG15, ISG20, ITGA4, ITGA6, ITGB6, KCNE3, KCNK6, KIF18B, KPNA2, LAMC2, LAP3, LATS2, LDHA, LGALS9, LHFPL6, LIMK1, LIPG, LIPH, LITAF, LMNA, LMO7, LPCAT3, LPGAT1, LPIN1, LRRC8A, MANSC1, MBD6, MCC, MCL1, MCRIP2, MECOM, MGAT3, MICAL3, MIPOL1, MISP, MPC2, MSMO1, MT1G, MT2A, MTMR2, MTTP, MX1, MX2, MYD88, MYO5C, N4BP2L1, NAALADL1, NAMPT, NAP1L1, NCKAP1L, NCOA7, NEURL1, NHERF1, NR1H4, NUCB2, NYNRIN, OAS2, OAS3, OAT, OLFM4, OSBPL3, P3H1, P4HA1, PARP14, PARP8, PARP9, PCK1, PDIA4, PECR, PGAP4, PHLDA1, PITPNM1, PLAC8, PLAU, PLCE1, PLEKHH1, PLEKHJ1, PLEKHO1, PML, POFUT4, POLD3, PPARGC1A, PPM1L, PPP1R18, PPP1R1B, PPP6R1, PRDM1, PROM2, PRSS8, PTGR1, RAC1, RASEF, RDH11, RELT, RFC3, RHBDF1, RHBDF2, RIPK2, RNF213, SACK1H, SAMD9, SAMD9L, SBNO2, SCNN1A, SEC14L1, SELENOI, SELENOP, SEMA4B, SERINC5, SERPINB1, SH3BGRL3, SH3BP1, SLC10A2, SLC12A2, SLC15A1, SLC16A3, SLC26A2, SLC2A1, SLC35C1, SLC39A4, SLC43A3, SLC49A4, SLC5A1, SLC5A12, SLC6A8, SMPD3, SOCS3, SOD2, SPINT2, SQLE, ST14, ST3GAL1, SUSD2, TACC2, TACC3, TCEA3, TCF4, TENT5A, TINAGL1, TKFC, TM6SF2, TMC5, TMEM8B, TNFRSF10B, TNFRSF12A, TNFRSF1B, TNFRSF21, TNFSF10, TNIK, TRIM15, TRIM21, TRIM22, TRIM69, TST, TYMP, UBE2L6, UQCRFS1, VAV3, VCAN, WARS1, WASL, WDHD1, WNK2, XAF1, XRN1, ZBTB10, ZBTB7A, ZFHX3, ZNF704
Column: mmc1.xlsx-Supplementary_Table_23-Unnamed_33
Caption: Supplementary Tables 1-16, 18-20, and 22-24

Genes (590): AADAC, ABCA1, ABCA13, ABCC2, ABCG8, ACBD4, ACBD6, ACE, ACE2, ACSL1, ACTG1, ACVR1, ACVR2B, ACY3, ADAM19, ADAMTS15, ADGRG1, ADH1C, ADPRH, ALDH1A1, ALDH2, ALDH5A1, ALDH6A1, ALDH7A1, ALDOA, ALDOB, ALDOC, ALPI, ALS2CL, AMPD3, AMY2B, ANKRD13D, ANXA4, AOC1, AP1M2, AP5B1, APOA1, APOA4, APOC3, ARAP2, ARHGAP30, ARHGEF38, ARHGEF9, ARID5A, ARL5B, ARPC1B, ASAP3, ASCC3, ATAD5, ATP10B, ATP2C2, B2M, B3GNT3, B4GALT1, BCAS1, BCL10, BICRA, BIN2, BIRC3, BMAL2, BNIP3L, BPHL, BUB1, C2CD2L, C2CD4A, C2CD4B, C2orf72, C3orf52, CAMTA2, CARD16, CASP10, CASP6, CASZ1, CC2D1A, CCDC14, CCDC183, CCDC88B, CCL25, CCNB1, CCNF, CD151, CD274, CD55, CD7, CD82, CDC42EP5, CDCP1, CDH1, CDHR1, CDK2AP2, CDKN1A, CDT1, CEACAM1, CEACAM6, CEP126, CEP70, CERKL, CFB, CFTR, CIMAP1B, CLDN4, CLIC5, CLMN, CMPK2, CMTM4, CNN2, CORO2A, COTL1, COX6A1, CPO, CPS1, CRACDL, CREB3L3, CTDSPL, CTSB, CTSL, CTSS, CUBN, CUEDC1, CXCL10, CYB561, CYB5A, CYB5R5, CYP2D6, CYP3A4, DAB2IP, DEGS2, DERL3, DHCR24, DHCR7, DHDDS, DHDH, DHX58, DNAH1, DNAH6, DOP1B, DPEP1, DSP, DTL, DUSP23, DUSP5, DUSP6, DUSP8, DYRK3, EFNA2, EGLN3, EHD3, ELOVL5, ELOVL6, ELOVL7, ENC1, ENTPD8, EPB41L3, EPHA10, EPHA2, EPSTI1, ERICH4, ERMP1, ERN2, ERO1A, ERRFI1, ERVH48-1, ESRP2, ETV7, F2RL2, F3, FABP6, FAM151A, FAM171A1, FAM222B, FAM234A, FAM53C, FARP1, FASN, FBP1, FBXO25, FCGR2A, FHL2, FITM2, FLI1, FMN1, FNDC3B, FOLH1, FOXM1, FRY, G6PC1, G6PD, GAB1, GAB3, GABRE, GALK1, GALNT18, GATA5, GBP1, GBP2, GBP4, GCNT2, GFPT1, GIPR, GLA, GLRX, GNPTAB, GPNMB, GPRC5A, GRAMD4, GRIP1, GSE1, GSTM3, GSTO2, GTF2E2, HAS2, HELLS, HERC5, HERC6, HGD, HK1, HK2, HM13, HMGCS1, HOXB9, HPCAL1, HPSE, HSD3B7, HSH2D, ICAM3, ID1, IDO1, IFI27, IFI35, IFI44, IFI44L, IFI6, IFIH1, IFIT1, IFIT2, IFIT3, IFIT5, IFITM1, IFITM2, IFITM3, IFNAR2, IHH, IL17RE, IL18, INPP5J, INSIG1, IPMK, IRAK2, IRF6, IRF7, IRF9, ISG15, ISG20, ITGA4, ITGA6, ITGB2, ITGB6, KCNE3, KCNJ13, KCNN4, KIAA0930, KIF11, KIF13B, KIF18B, KIF20B, KIF23, KIFAP3, KPNA2, KRAS, LAP3, LAPTM5, LARGE1, LATS2, LDHA, LDLR, LGALS9, LILRB2, LIMK1, LIMK2, LIPG, LIPH, LITAF, LMNA, LMO7, LNPK, LOC400499, LPAR5, LPCAT4, LPGAT1, LRP4, LRRC8A, MALRD1, MAML2, MAML3, MANSC1, MAP2K3, MAPKAPK2, MARK2, MASP2, MATN2, MBOAT1, MCC, MCL1, MCRIP2, MEF2C, MELTF, MFSD2A, MGAM, MGAT3, MICAL3, MICB, MISP3, MLKL, MLXIPL, MMP1, MOK, MPC2, MR1, MRPL34, MS4A10, MSMO1, MT1E, MT1H, MT2A, MTMR2, MTTP, MUC1, MUC13, MVD, MX1, MX2, MYO1E, MYO5C, MYRFL, N4BP2L1, NAF1, NAMPT, NAP1L1, NBPF3, NCKAP1L, NCR3LG1, NDRG2, NECAB3, NEO1, NEURL1, NHERF1, NMI, NOMO2, NOS1AP, NQO2, NUCB2, NYNRIN, OAF, OAS2, OAS3, ODF2, OLFM4, OSBPL3, P3H1, P4HA1, P4HA2, PANK3, PANX1, PARP10, PARP14, PARP9, PAWR, PCK1, PDLIM2, PFKFB4, PFKP, PFN2, PGAP4, PGK1, PHETA1, PHLDA1, PHLPP1, PIGN, PITPNM1, PLAAT4, PLAC8, PLAU, PLEKHA6, PLEKHF1, PLEKHG1, PLEKHH1, PLEKHJ1, PLEKHO1, PLK1, PLK2, PLOD2, PLSCR1, PML, PNPLA2, POLD3, POR, PORCN, PPIC, PPM1L, PPP1R1B, PPP2R3A, PPP2R5B, PPP6R1, PRLR, PROM2, PRRT2, PRSS8, RAB24, RAB27B, RAB3IP, RAC1, RACGAP1, RALGDS, RANBP17, RAP1GAP2, RARA, RASEF, RASGEF1B, RASSF7, RBP2, RDH11, REEP3, REEP6, RELT, REXO1, RFC3, RHBDF1, RHBDF2, RHOBTB1, RIMS3, RIPK2, RNF213, RRBP1, RTP4, SACK1A, SAMD8, SAMD9, SAMD9L, SAT2, SBNO2, SC5D, SCD, SCN9A, SDR42E1, SEC14L1, SEMA4B, SEMA4G, SEMA6C, SERINC5, SERPINB6, SERTAD1, SESN2, SFRP5, SFXN2, SH3BGRL3, SH3BP1, SH3KBP1, SHB, SHFL, SIDT2, SIPA1L2, SIRT5, SLC10A2, SLC12A7, SLC13A1, SLC15A1, SLC16A3, SLC16A8, SLC26A2, SLC28A1, SLC29A1, SLC2A1, SLC2A2, SLC30A1, SLC35C1, SLC37A4, SLC39A10, SLC39A4, SLC41A1, SLC43A3, SLC44A3, SLC45A4, SLC52A1, SLC5A1, SLC5A12, SLC5A3, SLC5A9, SLC6A20, SLC6A8, SLC7A9, SMPD3, SOCS3, SOD2, SORBS1, SORBS2, SOX12, SP100, SP110, SPINDOC, SPINT2, SPRED2, SPTB, SQOR, SRD5A1, SRGAP1, SSBP2, ST3GAL1, ST8SIA4, STARD4, STAT1, STAT3, STRIP2, SULT2A1, SUSD2, SYTL4, TACC2, TACC3, TBC1D2, TBC1D9, TCEA3, TENT5A, TIGD1, TINAGL1, TKFC, TLE2, TLE4, TM4SF20, TM6SF2, TMC5, TMEM106A, TMEM140, TMEM198, TMEM214, TMEM229A, TMEM268, TMEM54, TMEM8B, TMEM92, TMPRSS15, TMPRSS2, TMPRSS4, TNFRSF10B, TNFRSF21, TNFSF10, TNFSF13B, TNFSF15, TNIK, TNS4, TRAFD1, TRERF1, TRIM15, TRIM21, TRIM22, TRIM40, TRIM5, TRIM69, TRPA1, TRPV1, TSHZ1, TTC22, TTC39C, TYMP, TYMS, UBE2L6, UCK2, UNC5B, VAV3, VEGFA, WARS1, WDHD1, WDR62, WLS, WNK2, WNT10B, XAF1, XDH, XRN1, ZBTB10, ZBTB7A, ZC3H12B, ZFHX3, ZHX2, ZMAT1, ZNF471, ZNF487, ZNF493, ZNF615, ZNF671, ZNF846, ZNRF3
Column: mmc1.xlsx-Supplementary_Table_23-Unnamed_34
Caption: Supplementary Tables 1-16, 18-20, and 22-24

Genes (392): ABCA5, ABCG2, ABHD17C, ABHD3, ACE2, ACKR4, ACOX1, ACSF2, ACSL5, ACSS2, ACVR1B, ACVR2A, ACY3, ADAM8, ADAM9, ADAP1, AGFG2, AGMAT, AGPAT2, AGR2, AHCYL2, AKAP19, AKR1B10, ALDOA, ALDOB, ANKRD9, ANO6, ANO7, ANXA2, ANXA4, AOC1, APOA4, APOB, APOL3, APPL2, ARFGAP3, ARHGAP44, ARHGAP9, ATP10B, ATP8B1, ATP8B2, ATP9A, B2M, B4GALT1, BAIAP2L1, BHLHE40, BLCAP, BNIP3L, BZW1, C1orf122, C2CD2L, C6orf132, CACNA2D1, CALD1, CAPN1, CAPN13, CAPN5, CASP10, CASP7, CCDC28A, CCNG2, CDHR5, CDKN1A, CEACAM1, CEACAM5, CES3, CFB, CFI, CHEK1, CHST5, CKAP4, CLDN4, CLIC5, CLMN, CLUH, CNKSR3, CNNM4, COL17A1, COTL1, CPS1, CRAT, CREBRF, CSRP1, CTDSP2, CTNND1, CTSD, CXADR, CXCL2, CXCL3, CYP27A1, CYP2C18, CYP2C19, CYP2S1, DDX21, DDX60, DGAT1, DHDDS, DNAJC10, DNM2, DPEP1, DSG2, DSP, DTX3L, DUOX2, DUOXA2, DYNC2H1, DYRK1B, ECT2, EDN3, EEPD1, EGLN3, EGR3, EHF, EIF2B3, EIF4EBP2, ELF4, ELOVL6, ENO1, EPCAM, EPHA4, ERBB2, ERBB3, ERO1A, ERRFI1, EZR, F3, FAM13A, FAM177B, FAM3D, FCGRT, FGR, FHL2, FLOT2, FRAS1, FXYD3, GABRE, GALK1, GALNT3, GALNT6, GBP1, GFPT1, GOT1, GPAT3, GRAMD1C, GRN, GSN, GUCA2A, HDAC5, HHLA2, HIF1A, HIGD1A, HK2, HLA-B, HMGCS1, IFI27, IFI44L, IFI6, IFIT1, IFIT2, IFIT3, IFITM1, IFITM3, IFNGR1, IFNGR2, IGSF3, IL1B, INAVA, INSIG1, INSR, IRF1, ISG15, ITGA3, ITGA6, ITGB6, KCNK6, KDELR3, KHK, KLF4, KNL1, KRT20, LAMA3, LAMB3, LAP3, LCN2, LDHA, LGALS1, LGALS2, LGALS3, LGALS3BP, LIPH, LLGL2, LRP4, LRRC59, MAFF, MAGI1, MAPK3, MARK2, MARS2, MARVELD2, MARVELD3, MCM3, MCM6, MCM7, MCRIP2, MDK, MEP1B, MGAT4B, MIER1, MKNK2, MPC1, MRPL17, MS4A8, MSMO1, MTMR11, MTTP, MUC2, MX1, MX2, MXD1, MYO1A, MYO5C, MYORG, NAAA, NDRG1, NEURL1, NHERF1, NHERF4, NLRC5, NMI, NOS2, NR3C2, NYNRIN, OAS2, OAS3, ODC1, OLFM4, OSTC, P2RX4, P2RY2, P4HA1, PAPSS2, PARD6B, PARP12, PARP14, PARP3, PARP9, PCK1, PDCD4, PDE8A, PDZK1IP1, PER1, PERP, PFKFB3, PGAP4, PHLPP2, PI3, PIM3, PITPNM1, PLAC8, PLEKHH1, PLEKHS1, PLIN2, PLLP, PMP22, PNPT1, POFUT4, PPARA, PPIB, PPIL1, PPP1R1B, PPP1R3B, PRKAB2, PROM2, PRSS8, PSMD1, PSME2, PTK6, PTPRF, QPRT, RAB34, RAMP1, RBP2, RCAN1, RDH11, REG4, RNF128, RNF149, S100A16, S100A4, SAMD9, SAMD9L, SAT1, SBNO2, SDCBP, SEMA3B, SEMA4B, SEMA6A, SEPHS2, SERPINA1, SERPINB1, SERPINB5, SERPINB6, SGK1, SH3BGRL2, SIPA1L3, SLC16A3, SLC17A4, SLC22A23, SLC25A23, SLC26A3, SLC2A1, SLC35A3, SLC39A4, SLC40A1, SLC44A1, SLC46A3, SLC49A4, SLC5A1, SLC5A12, SLC6A4, SLC6A8, SLC7A9, SLC9A1, SLC9D1, SMARCA1, SMPD3, SMPDL3A, SNRK, SNX30, SORL1, SP100, SPINT1, SPINT2, SQLE, SQSTM1, SREBF1, SREBF2, SRPRB, SSR3, ST14, ST6GALNAC1, STAT1, STK17B, SULT1B1, TACC3, TCF7L2, TCOF1, TCP11L2, TESK2, TFF3, TFPI, TINAGL1, TJP3, TLR3, TMC4, TMEM165, TMEM176A, TMEM45B, TMEM59, TMEM8B, TMPRSS3, TNFRSF21, TNFSF10, TOB1, TRIM15, TRIM22, TRPM6, TSHZ1, TSPAN1, TUBA1A, TUBA1C, TUBB4B, UGCG, UTP20, VANGL2, VDAC1, VDR, VIM, VIPR1, VNN1, VSIG10, WARS1, XAF1, YPEL2, YPEL3, YPEL5, ZBTB10, ZFHX3, ZKSCAN1, ZNF217, ZNF395, ZNF704
Column: mmc1.xlsx-Supplementary_Table_23-Unnamed_37
Caption: Supplementary Tables 1-16, 18-20, and 22-24

Genes (592): ABCA1, ABCA5, ABCC2, ABCG8, ABHD17C, ABTB2, ACACB, ACE2, ACKR4, ACO2, ACOX1, ACSF2, ACSL5, ACSS2, ACTG1, ACVR1B, ACVR2A, ACY3, ADAM8, ADAM9, ADAP1, AEN, AGFG2, AGR2, AHCYL2, AKAP19, AKR1B10, ALDH3A2, ALDOA, ALDOB, ALS2CL, AMN, ANKRD9, ANO7, ANXA13, ANXA4, AOC1, AP1S3, APOA4, APPL2, ARFGAP3, ARSB, ASCC3, ATOH1, ATOSB, ATP10B, ATP1B3, ATP5MK, ATP8B1, ATP8B2, ATP9A, AUTS2, B2M, B3GALT4, B4GALT1, B4GALT2, BHLHE40, BMP1, BNIP3L, BTG1, BZW1, C1orf116, C1orf122, C2CD2L, C6orf132, CACNA2D1, CADPS2, CAPN13, CAPN3, CASP1, CASP10, CASP5, CASP8, CASZ1, CCDC171, CCDC180, CCL25, CCNG2, CCNYL1, CDHR5, CDK19, CDKN1A, CEACAM1, CEACAM6, CEBPD, CES3, CFI, CHMP4B, CIMAP1B, CLDN4, CLIC5, CLMN, CMPK2, CNDP2, CNKSR3, COL17A1, COL9A2, COTL1, COXFA4L3, CPS1, CRACDL, CRAT, CRIP2, CRYL1, CSRP1, CTDSP2, CTNND1, CTSD, CTSL, CUEDC1, CX3CL1, CXADR, CXCL2, CYP27A1, CYP2C18, CYP2C19, CYP2S1, CYP3A5, DAPP1, DCBLD2, DCUN1D5, DDIT4, DDX60, DDX60L, DEGS2, DHDDS, DHRS3, DNAJC10, DNM2, DPEP1, DSG2, DSG3, DSP, DTX3L, DUOXA2, DUSP8, ECSIT, EDN3, EFNA1, EGFR, EGLN3, EHF, EIF2B3, ELF3, ELF4, ELOVL6, ENPEP, EOGT, EPHA1, EPHA4, EPSTI1, ERBB2, ERBB3, ERICH4, ERMP1, ERO1A, ERRFI1, ERVH48-1, ESPN, ETV4, EXOC6B, F2RL2, F3, FABP6, FAM13A, FAM177B, FAM234A, FAM3D, FARP1, FBXL20, FCGRT, FHL2, FOLH1, FRAS1, FRY, FUCA1, FUOM, FXYD3, FZD5, GABARAPL1, GABRE, GADD45B, GALNT12, GALNT3, GALNT6, GATA5, GBA3, GBP1, GFPT1, GGT6, GIPR, GLP2R, GLRX, GLS2, GNPNAT1, GPA33, GPAT3, GPR180, GPRC5C, GPX4, GRAMD4, GRB7, GRIP1, GRN, GSN, GUCA2A, GUCY2C, HERC5, HERC6, HES6, HHLA2, HIF1A, HK1, HK2, HKDC1, HLA-A, HMGCR, HMGCS1, HNF4G, HPCAL1, HRH2, HSD11B2, HSD17B2, HSD3B7, HTR1D, IDE, IFI16, IFI27, IFI35, IFI44, IFI44L, IFI6, IFIH1, IFIT1, IFIT2, IFIT3, IFITM1, IFITM2, IFITM3, IFNGR1, IFNGR2, IGSF3, IL18, IL1B, INPP5J, INSIG1, INSR, IPMK, IRF2BP2, IRF7, IRF9, ISG15, ITGA6, ITGB6, ITLN1, KCNJ13, KCNK6, KCNN4, KHK, KIAA0513, KIF16B, KIF26A, KLF2, KLF4, KNL1, KRAS, KRT20, LAMA3, LAMB3, LAP3, LATS2, LCN2, LDHA, LDLR, LDLRAD4, LGALS1, LGALS2, LGALS3, LGALS3BP, LGALS4, LGALS9, LGR4, LIF, LIMK1, LIMK2, LPAR5, LRP4, LRRC59, LRRC8A, MAFF, MAFG, MAGI1, MAGOHB, MALRD1, MAOB, MAP1LC3B, MAPK3, MAPK6, MARS2, MARVELD1, MARVELD3, MAST2, MBOAT1, MCM3, ME1, MGAM2, MKNK2, MOK, MPC1, MPZL3, MR1, MRPL17, MSMO1, MT-CO1, MTHFD1L, MTSS1, MTTP, MUC2, MVD, MVP, MX1, MX2, MXD1, MYC, MYLIP, MYORG, MYRFL, NAAA, NAMPT, NDRG1, NEDD9, NEO1, NET1, NHERF4, NMI, NOS2, NR3C2, NRIP1, NYNRIN, OAS1, OAS2, OAS3, ODC1, OPTN, OSTC, OTUD1, P2RX4, P2RY2, P4HA1, P4HA2, PAG1, PAM, PARD6B, PARP12, PARP14, PARP16, PARP3, PARP9, PAWR, PCBP4, PCDH1, PCK1, PCNA, PDCD4, PDE9A, PDK3, PDK4, PDZK1IP1, PEPD, PER1, PFKFB3, PFKFB4, PFKP, PGAP4, PI3, PIK3IP1, PIM3, PLAC8, PLD1, PLEKHS1, PLIN2, PLIN3, PLLP, PLOD2, PLSCR1, PMM1, PMP22, PNPLA2, PNPT1, POMP, PPARA, PPIL1, PPL, PPP1R3B, PPP2R5B, PRDX6, PRELID3B, PRKAB2, PRMT6, PRSS23, PRSS8, PRTFDC1, PRUNE2, PSMC4, PSMD1, PSME2, PTK6, PTP4A1, QPRT, RAMP1, RARRES1, RASSF9, RBP2, RDH11, RECQL, REG4, RELL2, RGS2, RIGI, RILP, RIPK3, RNASEL, RNF128, RNF149, RNF19B, RPL22L1, RSPH3, RTN4, RTP4, RUVBL1, S100A14, S100A16, S100A4, SACS, SAMD12, SAMD9, SAMD9L, SAT1, SC5D, SCD, SDC1, SEMA4B, SEMA6A, SEPHS2, SERINC5, SERPINA1, SERPINB1, SERPINB5, SERPINB6, SESN2, SF3B4, SGK1, SH2D3A, SH3BGRL3, SIAE, SIDT2, SIPA1L2, SIPA1L3, SLC16A3, SLC17A4, SLC1A1, SLC20A2, SLC22A23, SLC25A23, SLC26A3, SLC2A1, SLC2A2, SLC34A2, SLC35A3, SLC35C1, SLC39A11, SLC39A4, SLC3A1, SLC40A1, SLC44A1, SLC44A2, SLC46A3, SLC49A4, SLC52A1, SLC52A3, SLC5A12, SLC5A3, SLC6A20, SLC6A4, SLC6A8, SLC7A9, SLC9A1, SLC9D1, SLCO4A1, SMARCA1, SMIM24, SMOX, SMPD1, SMPD3, SMPDL3A, SORD, SORL1, SP100, SP110, SPECC1L, SPINK4, SPINT1, SQOR, SQSTM1, SREBF1, SREBF2, SRGAP2B, SRPRB, SSR3, ST14, ST6GALNAC1, STAT1, STAT3, SULT1C2, TANC2, TAPBP, TBX19, TCF7L2, TCP11L2, TESK2, TFF3, TFPI, THEM4, TINAGL1, TLNRD1, TLR3, TM4SF20, TMC4, TMC6, TMEM140, TMEM165, TMEM176A, TMEM176B, TMEM220, TMEM229A, TMEM45B, TMEM8B, TMEM98, TMPRSS15, TMPRSS3, TNFSF10, TNFSF15, TNS4, TOB1, TOMM40, TP53INP1, TPM1, TPRG1L, TRAFD1, TRANK1, TRDMT1, TREH, TRIM15, TRIM22, TRIM40, TRPM6, TSC22D1, TSC22D3, TSEN2, TSHZ1, TSLIG3A, TTC22, TUBA1A, TUBA1C, TUBB4B, UGCG, ULK1, UNC5B, VDAC1, VDR, VEGFA, VNN1, VSIG10, WASHC2C, WDFY2, XKR9, YPEL2, YPEL3, YPEL5, ZBTB22, ZBTB4, ZDHHC12, ZFHX3, ZFP3, ZKSCAN1, ZNF107, ZNF217, ZNF254, ZNF395, ZNF487, ZNF69, ZSWIM5
Column: mmc1.xlsx-Supplementary_Table_23-Unnamed_38
Caption: Supplementary Tables 1-16, 18-20, and 22-24

Paper: PMC7516468 (part 6 of 9)
